Paper: PMC3030423
Gene lists read by software from the paper's tables and supplementary files (Rummagene). Names were converted to human gene symbols, whatever the organism studied; row order is not kept.

Column: evq084.nxml--Gene
Caption: set 1 that includes only a single gene per paralogous group (n = 21; **table 1**)  Summary Statistics Used in the Analysis (Data Set 2)dNbINSRIRS1PIK3R1PIK3CBVEPH1PDPK1AKT1PRKCITSC1FOXO1GSK3BTSC2EIF2B5GYS1MYCRHEBMTOREIF4EBP1RPS6KB1EIF4ERPS6
Genes (21): TSC2, EIF4EBP1, EIF2B5, RPS6KB1, VEPH1, RPS6, RHEB, TSC1, MTOR, PIK3R1, AKT1, PDPK1, FOXO1, MYC, PIK3CB, IRS1, PRKCI, GSK3B, INSR, GYS1, EIF4E
